Paper: PMC6432043
Source: Rummagene, which extracts columns of genes from supplementary tables. Genes are given as human symbols even where the study used another organism, and not in the table's order.

Column: polymers-08-00160.nxml--cat
Caption: was investigated by increasing the [Al]/[Ni] molar ratio from 200 to 1000 (entries 1−5, **Table 1**)  Results of ethylene polymerization with nickel complexes C1–C7. aC1C2C3C4C5C6C7
Genes (6): C7, C5, C2, C6, C3, C4A
